Paper: PMC6105628
Gene lists read by software from the paper's tables and supplementary files (Rummagene). Names were converted to human gene symbols, whatever the organism studied; row order is not kept.

Column: 41598_2018_30868_MOESM1_ESM.docx-1-2
Caption: A total of 22 lambs delivered from **1**  Table 1 and 2
Genes (101): A1BG, ACTG1, AFM, AFP, AGT, AHSG, ALB, AMBP, APOA1, APOA2, APOA4, APOB, APOC2, APOC3, APOD, APOE, APOH, APOM, BST1, C1QA, C1QB, C3, C4BPA, C5, C6, C7, C9, CD93, CDH5, CFB, CFH, CFHR2, CFI, CLEC3B, CLU, COL1A1, COL1A2, COMP, CP, CPB2, CPN1, CPN2, CRP, CST6, F13A1, F13B, F2, F5, F9, FBLN1, FETUB, FGA, FGB, FGG, FN1, GC, GPX3, GSN, HABP2, HBA2, HBB, HGFAC, HPX, HRG, IGF2, IGF2R, IGFBP2, IGFBP4, IGLL5, ITIH1, ITIH2, ITIH3, ITIH4, KLKB1, KNG1, LDHC, LRG1, LUM, ORM1, PF4, PGLYRP2, PLG, PROS1, RBP4, SERPINA1, SERPINA3, SERPINA5, SERPINA6, SERPINA7, SERPINC1, SERPIND1, SERPINF1, SERPINF2, SERPING1, SHBG, SPP2, TF, TFRC, TNC, VNN1, VTN

Column: 41598_2018_30868_MOESM1_ESM.docx-2-Gene
Caption: A total of 22 lambs delivered from **1**  Table 1 and 2
Genes (7): CCN1, CCN2, CXCL8, EGR1, IL1B, IL6, RPS15
